Paper: PMC7060706
Source: Rummagene, which extracts columns of genes from supplementary tables. Genes are given as human symbols even where the study used another organism, and not in the table's order.

Column: pnas.1910003117.sd02.xlsx-XXYvsXY_DEGs-Gene
Genes (188): ABLIM3 ABTB3 ADAMTS6 AGBL2 AGPAT1 AKAP17A AMN ANKRD39 APBA2 APOBEC3D ARHGEF12 ARSD ASCL2 ASMTL ATP1A3 AVL9 BCL2 BEND2 BMAL1 BMP6 CA5B CACNA1I CCDC47 CD99 CDK16 CEP112 CNN3 COQ8A CXorf38 CYTIP DACT1 DDX3X DHRSX DIP2B DIS3L DMTN DOCK7 DPH3 EHD3 EIF1AX EIF2S3 EIF4G3 ENY2 EPB41L5 EPN2 F13A1 FAM78A FANCC FKBP1B FLNA FLNB FLOT1 GABARAPL2 GNE GOT1 GP1BB GRAP2 GSTM2 GTPBP6 GUCY1A1 HENMT1 HOMER2 ILK ISCA2 ITGA2B ITGB3 ITGB5 JAM3 KATNBL1 KCTD1 KDM5C KDM6A KHNYN KLHL42 LAMB2 LRRC41 LRRC8A LTBP1 MAP1A MAP3K7CL MCUR1 MIA3 MIER2 MKS1 MON1B MTURN MVB12B MYL9 NAA10 NEDD4L NIPSNAP3A NKRF NRGN NSMAF OST4 P2RY8 PATJ PCSK6 PCYT1B PDZK1IP1 PER3 PGAP1 PIAS3 PIK3R3 PKHD1L1 PKP4 PLCXD1 PLEKHH1 PLPP1 PNMA1 PNPLA4 PPP2R3B PREPL PRKX PRRT3 PRXL2A PTPN18 PUDP RAB37 RAD17 RADX RANBP17 RASGEF1B ROBO1 RPS4X SEPTIN11 SEPTIN5 SEPTIN6 SERINC5 SH3TC2 SLC25A6 SLC45A4 SLC7A1 SLC9B2 SMC1A SNCA SOCS6 SORBS3 SPARC SPEG SPTBN1 ST3GAL1 STX17 SYAP1 SYNE3 TARS2 TBC1D12 TCAIM TMED4 TMEM117 TMEM131L TMOD2 TRAPPC1 TREML1 TRIM2 TRIP10 TSHZ3 TTC39C TTLL1 TUBA4A TULP4 TXLNG UBA1 UBE2O UBE4B ULK2 USP31 USP9X VCL VIL1 VPS4A WBP2 WDR24 WDR4 XPO6 YTHDF1 YWHAH ZBED1 ZFX ZFYVE9 ZNF345 ZNF440 ZNF532 ZNF548 ZNF683 ZNF700 ZNF763 ZRSR2

Column: pnas.1910003117.sd04.xlsx-X0vsXX_DMRs-Gene
Genes (352): ABCB7 ABCD1 ACSL4 AIFM1 AMER1 AMOT APEX2 APLN APOO APOOL AR ARAF ARHGAP36 ARHGAP4 ARHGAP6 ARHGEF6 ARMCX1 ARMCX3 ARMCX5 ARMCX6 ARX ATG4A ATP6AP1 ATP6AP2 ATP7A ATRX BCOR BEX1 BEX4 BEX5 BRCC3 BTK C1GALT1C1 C4orf50 CCDC160 CCDC22 CCNQ CDX4 CENPI CENPVL3 CETN2 CFAP47 CFP CHD4 CHIC1 CHM CHST7 CITED1 CLCN4 CLCN5 CMC4 CNKSR2 COL4A5 COX7B CSTF2 CXorf58 DACH2 DDX43 DERL2 DGKK DKC1 DLG3 DNAAF6 DNASE1L1 DPPA5 DUSP22 DUSP9 DYNLT3 EBP EDA EFNB1 ELF4 ELK1 ENOX2 EOLA2 ERAS ERCC6L ESX1 F8 FAM156A FAM50A FANCB FBRSL1 FGD1 FGF13 FHL1 FLNA FMR1 FOXO4 FTSJ1 FUNDC2 FZD2 G6PD GABRQ GLA GLUD2 GNL3L GPC3 GPC4 GPKOW GPR101 GPR45 GPR50 GPRASP1 GPRASP3 GRIA3 GRIPAP1 GSPT2 H3C6 HDAC6 HDAC8 HDX HMGB3 HMGN5 HNRNPH2 HPRT1 HS6ST2 HTATSF1 HUWE1 IDH3G IDS IGBP1 IL13RA1 IL1RAPL1 IL1RAPL2 INTS6L IRAK1 JADE3 KANTR KIF13A KIF4A KLF8 KLHL13 KLHL34 KRABD4 LAGE3 LAMP2 LANCL3 LAS1L LDOC1 LINGO3 LONRF3 MAGED2 MAGEE1 MAGEE2 MAGEH1 MAGIX MAGT1 MAMLD1 MAOA MAP3K15 MBNL3 MBTPS2 MCTS1 MECP2 MID1IP1 MID2 MORC4 MORF4L1 MOSPD2 MSL3 MSN MTM1 MTMR1 MTMR8 MYCBPAP NALF2 NAP1L2 NCBP2L NDUFA1 NDUFB11 NEXMIF NHSL2 NKAP NKRF NLRP7 NONO NR0B1 NRK NSDHL NUCLEOLIN NUDT10 NUDT11 NUP62CL NXT2 OGT OOEP OPHN1 OSBPL5 PABIR2 PABIR3 PAK3 PBDC1 PCDH19 PCSK1N PDHA1 PDK3 PDZD11 PF4V1 PFKFB1 PGRMC1 PHF6 PHF8 PHKA1 PHKA2 PIGA PIM2 PIN4 PJA1 PLP2 PNMA5 POLA1 PORCN POU3F4 POU5F1 PPP1R2C PQBP1 PRAF2 PRDM9 PRDX4 PRICKLE3 PRPS1 PRPS2 PRRG1 PSMD10 PTCHD1 RAB33A RAB39B RADX RAI2 RAP2C RBM10 RBM3 RBM41 RBMX RLIM RNF113A RNF128 RP2 RPGR RPL10 RPL36A RPL36A-HNRNPH2 RPL39 RPS6KA3 RPS6KA6 RRAGB RTL8A RTL8B RTL8C SASH3 SAT1 SCML1 SCML2 SF3A3 SH3BGRL SLC10A3 SLC16A2 SLC25A14 SLC25A43 SLC25A5 SLC25A53 SLC35A2 SLC7A3 SLC9A6 SLITRK2 SLITRK4 SMIM10 SMIM10L2A SMIM10L2B SMS SNX12 SOWAHD SOX3 SPACA5 SPATC1L SPIN3 SPMAP1 SRPK3 SRPX STAG2 STARD8 STEEP1 STK26 SUV39H1 SYN1 SYTL4 TAF1 TAF9B TBC1D25 TBX22 TCEAL1 TCEAL2 TCEAL8 TCEAL9 TFE3 THOC2 TIMM17B TIMM8A TMEM185A TMEM255A TMEM263 TMEM47 TMLHE TMSB15A TMSB4X TRAPPC2 TREX2 TRMT2B TSPAN6 TSPYL2 TSR2 TUBGCP3 UBE2A UBQLN2 UPF3B UPRT USP11 USP51 UTP14A UXT VCF2 VMA21 VPS28 WAS WDR13 WDR44 WDR45 WDR53 XIAP XK XKRX YIPF6 ZBTB33 ZC4H2 ZCCHC12 ZCCHC18 ZDHHC15 ZDHHC9 ZIC3 ZNF157 ZNF182 ZNF185 ZNF280C ZNF41 ZNF449 ZNF674 ZNF711 ZNF75D ZNF81 ZXDA ZXDB

Column: pnas.1910003117.sd03.xlsx-Lightyellow_Module-Gene_Name
Genes (26): ABLIM3 AGPAT1 ARHGEF12 BEND2 F13A1 FKBP1B GRAP2 GUCY1A1 ITGA2B ITGB3 ITGB5 LTBP1 MAP1A MTURN MYL9 PCSK6 PCYT1B PKHD1L1 SEPTIN5 SH3TC2 SNCA TREML1 VCL VIL1 WBP2 YWHAH

Column: pnas.1910003117.sd03.xlsx-Purple_Module-Gene_Name
Genes (29): ABTB3 AKAP17A APBA2 ASMTL CD99 DACT1 DHRSX DIS3L DOCK7 EIF1AX FLNB GSTM2 GTPBP6 KLHL42 LRRC41 MVB12B P2RY8 PNPLA4 PPP2R3B SEPTIN6 SLC25A6 SLC9B2 SORBS3 SPEG SPTBN1 ST3GAL1 TTC39C ZBED1 ZFX

Column: pnas.1910003117.sd03.xlsx-Blue_Module-Gene_Name
Genes (7): EIF4G3 ILK JAM3 LAMB2 RADX ROBO1 USP31

Column: pnas.1910003117.sd03.xlsx-Turquoise_Module-Gene_Name
Genes (7): CXorf38 DDX3X KDM5C KDM6A PRKX TXLNG USP9X

Column: pnas.1910003117.sd05.xlsx-XXYvsXY_DMRs-Gene
Genes (383): ABCB7 ABCD1 ACSL4 AFF2 AIFM1 AMER1 AMOT APEX2 APLN APOO APOOL AR ARAF ARHGAP6 ARHGEF6 ARMCX1 ARMCX3 ARMCX5 ARMCX6 ARRB2 ARX ATG4A ATP6AP1 ATP6AP2 ATP7A ATRX BCAP31 BCOR BCORL1 BEX1 BEX4 BEX5 BRCC3 BTK C1GALT1C1 CACNA1F CASK CBLN3 CCDC120 CCDC160 CCDC22 CCNQ CD99L2 CDX4 CENPI CENPVL3 CETN2 CFAP47 CFP CHIC1 CHM CHST7 CITED1 CLCN4 CLCN5 CMC4 CNKSR2 COL4A5 COL4A6 COX7B CSTF2 CT83 CXorf58 DACH2 DDX43 DGKK DKC1 DLG3 DNAAF6 DNASE1L1 DUSP9 DYNLT3 EBP EDA EFNB1 ELF4 ELK1 EMD ENOX2 EOLA2 ERAS ERCC6L ESX1 F8 FAAH2 FAM120C FAM156A FAM199X FAM3A FAM50A FANCB FGD1 FGF13 FHL1 FLNA FMR1 FOXO4 FTSJ1 G6PD GAB3 GABRQ GDF7 GK GLA GNL3L GPC3 GPC4 GPKOW GPM6B GPR101 GPR50 GPRASP1 GPRASP2 GPRASP3 GRIA3 GRIPAP1 HDAC6 HDAC8 HDX HMGB3 HMGN5 HNRNPH2 HPRT1 HS6ST2 HSD17B10 HSD17B14 HTATSF1 HUWE1 IDH3G IDS IGBP1 IL13RA1 IL1RAPL1 IL1RAPL2 INTS6L IRAK1 JADE3 KANTR KCNA6 KCNJ1 KCNN3 KIAA0408 KIF4A KLF8 KLHL13 KLHL15 KLHL34 KRABD4 LAGE3 LAMP2 LANCL3 LAS1L LDOC1 LONRF3 LYZL1 MAGED2 MAGEE1 MAGEE2 MAGEH1 MAGIX MAGT1 MAMLD1 MAOA MAP3K15 MAP7D3 MBNL3 MBTPS2 MCTS1 MECP2 MED12 MID2 MORC4 MOSPD1 MOSPD2 MRPS6 MSL3 MSN MTA2 MTM1 MTMR1 MTMR8 NALF2 NAP1L2 NCBP2L NDUFA1 NDUFB11 NEXMIF NHS NHSL2 NKAP NKRF NLRP7 NONO NR0B1 NRK NSDHL NUCLEOLIN NUDT10 NUDT11 NUP62CL NXT2 OCRL OGT OOEP OPHN1 OTUD5 PABIR2 PABIR3 PBDC1 PCDH19 PCSK1N PDHA1 PDK3 PDZD11 PDZD4 PFKFB1 PGRMC1 PHF6 PHF8 PHKA1 PHKA2 PIGA PIM2 PIN4 PJA1 PLP2 PLXNB3 PM20D1 PNMA5 POLA1 PORCN POU3F4 PPEF1 PPP1R2C PQBP1 PRAF2 PRDX4 PRICKLE3 PRPS1 PRPS2 PRRG1 PSMD10 PTCHD1 RAB33A RAB39B RADX RAI2 RAP2C RBM10 RBM3 RBM41 RBMX RBMX2 RLIM RNF113A RNF128 RP2 RPGR RPL10 RPL36A RPL36A-HNRNPH2 RPL39 RPS6KA3 RPS6KA6 RRAGB RTL5 RTL8A RTL8B RTL8C SASH3 SAT1 SCML1 SCML2 SH3BGRL SHROOM4 SLC10A3 SLC16A2 SLC25A14 SLC25A43 SLC25A5 SLC25A53 SLC35A2 SLC5A3 SLC7A3 SLC9A6 SLITRK2 SLITRK4 SMIM10 SMIM10L2A SMIM10L2B SMS SNX12 SOWAHD SOX3 SPACA5 SPIN2B SPIN3 SPIN4 SRPK3 SRPX SSR4 STARD8 STEEP1 STK26 SUV39H1 SYN1 SYP SYTL4 TAF1 TAF9B TAS1R2 TBC1D25 TBCA TCEAL1 TCEAL2 TCEAL3 TCEAL4 TCEAL8 TCEAL9 TFE3 THOC2 TIMM17B TIMM8A TMEM185A TMEM255A TMEM47 TMLHE TMSB15A TMSB4X TRAPPC2 TREX2 TRMT2B TRO TSPAN6 TSPAN7 TSPYL2 TSR2 UBL4A UBQLN2 UPF3B UPRT USP11 USP27X USP51 UTP14A UXT VCF2 VIPR2 VMA21 VPS28 WAS WDR13 WDR44 WDR45 WNK3 WWC3 XIAP XK XKRX YIPF6 ZBTB33 ZBTB44 ZC4H2 ZCCHC12 ZCCHC18 ZDHHC15 ZDHHC9 ZIC3 ZMYM3 ZNF157 ZNF182 ZNF185 ZNF280C ZNF385C ZNF41 ZNF449 ZNF630 ZNF674 ZNF711 ZNF75D ZNF81 ZXDA ZXDB

Column: pnas.1910003117.sd01.xlsx-X0vsXX_DEGs-Gene
Genes (1020): AAGAB AAK1 ABCC3 ABCC4 ABCC6 ABHD15 ABHD3 ABL2 ABLIM1 ABLIM3 ABTB3 ACADSB ACOT7 ACSL4 ACTR3 ADA ADAMTS10 ADGRA3 AFDN AFF1 AGPAT1 AHDC1 AIF1 AIFM2 AIMP2 AKAP10 AKAP17A AKR1B1 AKR1C3 ALG3 ALG9 ALOX12 ALS2CL ANKRD16 ANKRD50 ANKRD52 ANO10 ANO6 ANO8 ANXA2 ANXA5 AP1S2 AP5M1 APBA2 APBB1 APH1B APTX AQP3 ARF3 ARHGAP10 ARHGAP11B ARHGAP18 ARHGAP35 ARHGAP6 ARHGEF12 ARID1B ARK2C ARL11 ARL13B ARMC8 ARMCX1 ARMCX3 ARMCX6 ASAH1 ASMTL ATG3 ATIC ATN1 ATOSA ATP10A ATP6V1A ATP6V1B2 ATXN10 ATXN2L AUTS2 AXIN2 AZI2 B3GNT7 B4GALT1 BAD BAG3 BAZ2B BCL11B BCL7C BCL9 BCL9L BCR BEND2 BEST1 BET1L BICRA BLZF1 BMERB1 BORA BRD4 BRPF3 BSCL2 BST1 BTBD10 C4orf33 C5orf15 CA13 CABLES2 CALCRL CALD1 CALML4 CAMK1D CAMK4 CAPN5 CAPZA2 CARD11 CARD16 CARD6 CARD9 CARS1 CASP1 CASP4 CASP5 CBFA2T2 CBX5 CBX8 CCDC14 CCDC88A CCNI CCNK CCPG1 CCT5 CD160 CD28 CD300C CD36 CD38 CD46 CD59 CD6 CD68 CD69 CD7 CD81 CD99 CDAN1 CDC14B CDC37 CDC42BPG CDIP1 CDK1 CDK9 CDR2 CDYL2 CEBPZOS CELSR3 CENPP CENPV CEP63 CEP68 CEPT1 CERS4 CHD3 CHPF CHST2 CHUK CIZ1 CLASP1 CLCN3 CLCN5 CLDND1 CLEC4D CLEC5A CLEC7A CLIC3 CLSTN1 CLTCL1 CLU CMC2 CMTM5 CNN1 CNTLN CNTROB COA5 COA7 COMMD8 COP1 COX7B CPM CPNE8 CPPED1 CREB3L2 CRTC3 CRYBG3 CSF1 CSTA CTDSPL CTNS CTSA CTSH CTSS CTTN CXXC5 CXorf38 CYB561 CYB5R1 CYBB CYP1B1 CYTH1 CYTH3 DACT1 DBNDD2 DCAF5 DCP2 DCPH1 DDIAS DDX3X DDX60L DEMA1 DENND1B DENND1C DHDDS DHRS3 DHRS7B DHRSX DIAPH2 DICER1 DIPK1A DIS3L DLST DMXL2 DNAAF9 DNAJA1 DNAJB1 DNMT3A DOCK7 DPY19L1 DPYD DSC2 DST DTNBP1 DTX1 DUSP16 DUSP2 DUSP3 DYNC2H1 DYRK2 EBF4 EDEM1 EEIG1 EGF EIF1AX EIF2S3 EIF4E2 EIF4G3 ELOVL7 EMC2 ENDOD1 ENG EPC1 EPHA4 ERICH1 ERMAP ESYT2 EWSR1 EXOC6B F11R F13A1 FAAH FADS1 FAM107B FAM135A FAM169A FAM50A FAR1 FASN FAXDC2 FBLN7 FBXL5 FBXO41 FBXO9 FBXW4 FERRY3 FEZ2 FGD4 FGD6 FGL2 FGR FKBP11 FKBP1B FLAD1 FLNB FMNL3 FMO5 FNBP1 FOXM1 FOXO1 FPGS FPGT FRAT2 FRRS1 FSTL3 FXYD2 GAL3ST4 GATA3 GATAD2B GBGT1 GCA GCHFR GDI1 GGA3 GIPC1 GIPC3 GIT1 GLA GLB1L GLCCI1 GLT1D1 GNG11 GNG7 GNPNAT1 GOLIM4 GOLM1 GON7 GP6 GPANK1 GPATCH8 GPD2 GPR137B GPR15 GPR183 GPRC5C GPS2 GPSM1 GPX7 GRAP2 GRIPAP1 GRK3 GSTM2 GTPBP2 GTPBP6 GUCY1A1 GUCY1B1 GYPC H1-4 H2AC14 H2AC4 H2AX H2BC18 H3C11 H3C2 H3C6 H6PD HACD2 HAL HCFC1 HCK HDX HEATR3 HEG1 HID1 HIP1R HK3 HLCS HMCES HMGA1 HNMT HNRNPA3 HNRNPD HOPX HORMAD1 HPSE HSD17B11 HSPA1A HSPA1L HTATIP2 HYAL2 ICA1L IDH1 IFFO2 IFNGR2 IFRD1 IFT140 IGF2BP2 IGFBP7 IKBIP IKZF4 IL12RB2 IL15 IL2RB IL3RA ILK ILKAP INIP INKA2 INPP5E IRAK2 IRAK3 IRF2BPL IRF9 ITGA2B ITGAV ITGB3 ITGB5 ITM2C ITPKB ITPR3 IWS1 JAM3 JAML JHY JUN KANSL1 KAT6A KAT6B KCNA3 KCNE1 KCNE3 KCNK6 KCNMB1 KCNQ5 KCTD21 KDM5C KDM6A KGD4 KHDRBS1 KHSRP KIAA0513 KIDINS220 KIF3C KLC2 KLHDC8B KLHL12 KLHL18 KLHL2 KLHL22 KLHL42 KLRB1 KPNA3 KYNU LACC1 LACTB LAIR2 LAMB2 LAMTOR3 LAPTM4B LARP1B LDLRAD3 LEPR LEPROT LGALS9B LGALS9C LGALSL LIG1 LIG4 LILRA1 LILRA6 LILRB1 LIME1 LIMS2 LIN7A LIN7C LIPE LIPH LLGL1 LMO4 LOC102724971 LOXL3 LPAR1 LPCAT2 LRCH1 LRP5 LRRC37B LRRC41 LRRCC1 LRRFIP2 LRRK2 LRWD1 LSR LTBP1 LTBP3 LTBR LY6G6F LYST LYZ MACROH2A2 MAFF MAGED1 MAGEE1 MANBA MAP1A MAP3K5 MAPK13 MARCHF1 MARCKSL1 MARK3 MBOAT1 MCEMP1 MCM7 MCTP1 MCU MED14 MEFV MEGF9 MERTK MFGE8 MFHAS1 MFSD1 MGST1 MICALL1 MICU1 MICU3 MID2 MIEF2 MIS18BP1 MLC1 MLKL MLLT6 MLX MLXIP MMP14 MMP28 MMRN1 MNDA MOB3C MORN2 MOSPD2 MPP1 MPRIP MPZL2 MREG MRPL12 MRPL52 MRPS18C MRPS5 MS4A14 MS4A6A MS4A7 MSRB2 MTA1 MTA3 MTARC1 MTMR11 MTURN MVB12B MYCBP MYL6 MYL6B MYL9 MYO1D MYOM1 MZT2A MZT2B N4BP2 NAE1 NAF1 NAGK NAP1L2 NARS1 NAT1 NAXE NBN NCAPH2 NCF2 NCOA4 NDUFS2 NEDD4L NET1 NEU3 NEURL1 NFAM1 NFATC1 NFE2 NHLRC3 NIPSNAP3A NLK NLN NLRC4 NLRP2 NMT2 NOAZFP NOP9 NOTCH4 NPDC1 NPIPA5 NPIPB3 NPL NPTN NPTXR NRF1 NRP1 NRP2 NSD2 NUDT16 NUP42 OCIAD2 ODR4 OLFM1 OS9 OSBPL1A OSCAR OXR1 P2RY8 P3H4 PABPC1 PACC1 PACS1 PACSIN2 PADI4 PAK1IP1 PALM2AKAP2 PANK2 PANX1 PAPSS2 PARD3 PASK PBLD PCBP1 PCBP2 PCBP4 PCMT1 PCP2 PCSK6 PCYT1A PCYT1B PDE3A PDE4A PDE5A PDE9A PDLIM5 PDSS1 PDZK1IP1 PEAR1 PEBP1 PF4V1 PFDN6 PFKM PGD PGRMC2 PHACTR4 PHC1 PHETA2 PHF10 PHF20L1 PHLPP2 PHTF2 PI16 PID1 PIK3C2B PIK3R3 PINLYP PISD PITPNB PKD1 PKHD1L1 PKIB PKM PLA2G12A PLA2G4A PLA2G7 PLAAT1 PLBD1 PLCB3 PLCXD1 PLD1 PLOD1 PLXDC2 PLXNA1 PNPLA4 POLD3 POLR2A POM121 POM121C PPARD PPBP PPFIA1 PPIP5K2 PPP1R16A PPP1R3D PPP2R3B PPP3CC PPTC7 PRAF2 PRKAB2 PRKAR2B PRKD2 PRKX PROS1 PRPF19 PRPF8 PRR12 PRRG4 PSEN1 PSRC1 PTDSS1 PTGES3L PTRH2 PUDP QPCT R3HDM1 R3HDM2 RAB10 RAB11FIP3 RAB39A RAB43 RAB4A RABGAP1L RADX RAI1 RALB RAP1A RBBP4 RCBTB2 RDH11 RECQL4 REPIN1 RERE RETN RFFL RFTN1 RGL4 RGPD5 RGS6 RHOBTB1 RHOBTB3 RHOH RILPL2 RIMS2 RNF125 RNF144B RNF216 RNF26 RNF5 ROBO1 RP2 RPS2 RPS4X RPS6KC1 RRAGC RRP12 RSPH3 RTCB RTL10 RTL8C RTN1 RTN2 RUFY1 RUNX1 RXRA S100A12 S100A8 S100A9 S1PR1 SACK1G SASH1 SATB1 SAXO6 SCAF4 SCCPDH SCFD1 SCLT1 SCMH1 SCPEP1 SCYL2 SDHD SEC11A SELENOM SELENON SELP SEMA3C SEMA4C SEPTIN5 SEPTIN6 SERINC5 SERPINB1 SERPINB10 SERPINE2 SETDB1 SF1 SF3A1 SFXN5 SGSH SH2D1B SH3BGRL SH3BGRL2 SH3TC2 SHROOM1 SIN3A SIPA1L3 SIRAL1 SIRPD SKAP1 SKAP2 SKI SLAMF1 SLC11A1 SLC12A9 SLC22A15 SLC24A3 SLC24A4 SLC25A10 SLC25A12 SLC25A24 SLC25A6 SLC2A13 SLC2A4RG SLC2A6 SLC35A1 SLC35D1 SLC37A2 SLC71A2 SLC7A7 SLC9B2 SLFN12 SLITRK4 SLTM SMAD3 SMARCB1 SMG6 SMIM30 SMNDC1 SMTN SMURF2 SNAP23 SNCA SNRK SNRNP200 SNX13 SNX21 SNX24 SNX33 SON SORBS3 SORL1 SPART SPEG SPIRE1 SPRED1 SPTB SPTBN1 SPX SQOR SRD5A1 SRM SRP68 SRR SRSF7 SSR1 ST3GAL1 STAC3 STARD3NL STX16 SUCLA2 SUOX SUSD1 SYNJ2 SYPL1 TAB2 TAF15 TAF8 TAL1 TANGO2 TASL TATDN2 TBC1D12 TBC1D8 TBXAS1 TCEAL9 TCF7 TDP1 TDRP TENT5C TFDP2 TFEC TGFB1I1 TGFBRAP1 THAP4 TJP3 TLE2 TLR1 TLR2 TLR4 TLR8 TM2D1 TMBIM1 TMBIM4 TMC8 TMEM144 TMEM150B TMEM165 TMEM167A TMEM185A TMEM25 TMEM33 TMEM40 TMEM50B TMEM8B TMIGD2 TMSB4X TMTC2 TMX1 TMX3 TNFRSF18 TNFRSF4 TNFRSF8 TNFSF13 TNFSF13B TNNC2 TOB1 TOX2 TP53I13 TP53I3 TP53INP1 TPM1 TPM4 TPMT TPRG1L TRAF3IP2 TRAM2 TRAPPC11 TREML1 TRIM21 TRIM22 TRIM28 TRIM47 TRIQK TRNAU1AP TSHZ1 TSLIG3B TSPAN9 TTC28 TTC39C TTLL7 TTYH2 TUBA1C TUBB1 TUT7 TXLNG TYMS TYW3 U2AF1 UAP1L1 UBR2 UBXN11 UBXN8 USF1 USP14 USP20 USP31 USP36 USP9X UTP4 UXS1 VAMP2 VAT1 VCAN VCL VEGFB VEPH1 VIL1 VMP1 VPS37C VPS50 VPS51 VSIG1 VWF WASF3 WBP2 WDFY3 WDR11 WDR41 WDR44 WHRN WLS WWP1 XBP1 XCL1 XK YBX3 YEATS2 YIPF6 YWHAE YWHAH ZBED1 ZBTB16 ZBTB3 ZBTB4 ZCCHC10 ZCCHC17 ZCCHC9 ZDHHC24 ZDHHC6 ZEB2 ZFP36L1 ZFP36L2 ZFX ZFYVE16 ZFYVE21 ZHX2 ZIK1 ZMAT2 ZMYM6 ZNF143 ZNF236 ZNF251 ZNF256 ZNF275 ZNF354C ZNF358 ZNF428 ZNF438 ZNF460 ZNF507 ZNF512B ZNF532 ZNF641 ZNF664 ZNF71 ZNF710 ZNF721 ZNF747 ZNF853 ZNG1B ZSCAN16 ZSWIM7
